Paper: PMC9960576
Source: Rummagene, which extracts columns of genes from supplementary tables. Genes are given as human symbols even where the study used another organism, and not in the table's order.

Column: ijms-24-03704.nxml--Name
Caption: that TNBC-EVs are initiators of distant metastases and modulators of the premetastatic microenvironment [130,131,132,133] (**Table 3**)  TNBC-EV cargo involved in tumor metastasisCD151MMP1NDKBPTX3SPANXB1miR-4488
Genes (5): CD151, MMP1, NME2, PTX3, SPANXB1
